Paper: PMC8192319
Gene lists read by software from the paper's tables and supplementary files (Rummagene). Names were converted to human gene symbols, whatever the organism studied; row order is not kept.

Column: 40620_2020_886_MOESM5_ESM.docx-0-Gene_name
Caption: Supplementary file5 (DOCX 20 kb)
Genes (22): ACE2, RBP4, AFM, OGN, TF, IGFALS, EZR, UPK1B, ISLR, C5, VTN, PROM1, LUM, C7, CST3, ACTR3, SERPINC1, BASP1, PPL, MB, CDC42, SERPINA4

Column: 40620_2020_886_MOESM3_ESM.docx-0-Gene_names
Caption: Supplementary file3 (DOCX 19 kb)
Genes (8): CD59, PPIA, ANPEP, AMBP, HSPA8, GAPDH, EZR, UMOD
